Gene lists read by software from the paper's tables and supplementary files (Rummagene). Names were converted to human gene symbols, whatever the organism studied; row order is not kept.

Genes (12): ABR, DISC1, DSE, HERC2, HUWE1, KIAA2012, LSM2, MOBP, SERPINA1, TARS1, TEX101, TMEM178B
Column: db200487.nxml--Gene
Caption: with a significant average causal mediator effect for 17 methylation sites (q < 0.05) (**Table 3**)  Causal mediation analysis on the significant associations between the lifestyle intervention and lean mass–related methylation (CpG) sites as mediators and lean mass (%) as outcome (ACME q value <0.05)MOBPKIAA2012AC079135.1;GBX2DSETMEM178BLSM2TEX101HERC2HUWE1RP3–468B3.2TARSDISC1AATABR

Paper: PMC7980200
